Paper: PMC12084458
Gene lists read by software from the paper's tables and supplementary files (Rummagene). Names were converted to human gene symbols, whatever the organism studied; row order is not kept.

Column: 12672_2025_2605_MOESM1_ESM.xlsx-12672_2025_2605_MOESM1_ESM-Gene
Genes (210): PSMD5, SEH1L, BSG, PFKFB4, RIMKLA, PIK3CA, CXCL9, NUP54, NUP205, RANBP2, ARHGAP5, CUL2, PSMD4, PSMA5, IL2, NUP50, UBE2D2, PSME4, PPP2CA, CXCL1, UBE2D1, GNPDA1, CREBBP, WTIP, PSMD14, GNPDA2, SLC16A1, PFKM, STAT1, IL24, PSMB8, PSMC3, PSMD8, IL12B, PKLR, UBE2D3, PGP, RAE1, PSME3, STAT5A, PSMD12, ALOX12B, PRKACB, NDC1, HIGD1A, GCKR, PGM1, PFKL, PSME2, NUP93, ADPGK, NOS2, IL23R, TPI1, PSMD9, PSMC1, HIF3A, PSME1, RPS27A, SLC16A7, MPO, VEGFA, PGK1, PGM2, PSMD1, PSMD13, OAT, PFKFB1, TYK2, PGAM1, GLUD1, ENO3, IL17A, PSMC2, RIMKLB, PSMD2, GAPDHS, NUP98, PYCR2, EGLN2, PSMA7, PPP2CB, ITGA3, PSMD6, GAPDH, PFKP, PRKACG, CA9, PSMD10, HIF1A, HK2, IL1B, IL18, EGLN1, PIK3R1, ALDOA, POM121C, PFKFB2, EGLN3, MCPH1, IL19, PPP2R1A, NFKBIA, HK1, NUP155, NUP43, PGM5, ALDOC, ARNT, NUP58, STAT4, PSMB6, PGK2, PSMB3, PSMA6, PSMA8, NUP37, PSMD11, GLS, UBB, SLC16A3, LIMD1, PPP2R5D, POM121, SEC13, UBA52, NUP210, GLS2, NUP85, IL6, ALDH18A1, RBX1, IL18R1, CCL2, SOCS3, PSMD7, IL17F, KYAT1, GOT2, GLUD2, PSMB5, NUP188, PSMB9, NUP153, NUP42, CD3E, IL18RAP, LDHA, PSMB10, NUP107, ENO1, PSMB11, CD4, PSMF1, PSMC4, TPR, VHL, PYCR3, PGM2L1, PSMB2, SLC16A8, STAT3, PSMD3, PGAM2, PFKFB3, EP300, PPP2R1B, IL12RB1, HIF1AN, TNF, NUP35, PYCR1, NUP160, NUP88, GCK, ELOC, UBC, PSMB4, ENO2, IFNG, PSMA4, PSMA2, NUP214, ELOB, PSMC6, PSMB7, IL23A, ALDOB, PSMA1, PKM, EPO, HK3, GPI, NUP133, PSMA3, ARG1, AJUBA, EPAS1, BPGM, SEM1, RELA, PSMC5, AAAS, NUP62, NFKB1, PRKACA, JAK2, GLUL, PSMB1, CITED2

Column: 12672_2025_2605_MOESM2_ESM.csv--gene
Genes (1176): CRMP1, SCIMP, TIGIT, GALNTL5, OR4C6, TCHHL1, LPA, OR1F1, EVX2, LY6G6C, TSPYL6, PTGDS, PCDHA5, HES2, KCNH5, ACP7, THEMIS, TFF1, ABCA4, IGFL1, CCDC60, STX11, LGALS7, ACSL6, GAPT, CYTIP, SSX5, PCDHA9, SSX1, FIBCD1, PLA2G2F, ITIH6, GFRA3, P3H2, MYBPC1, SLC47A2, TRAF1, CAMK2N2, IL33, AOAH, IRAG2, CEACAM8, ISM2, BPIFB2, SHISAL2B, AMPD1, KRT6B, CCR9, TBC1D10C, SLC18A3, EOMES, NPW, GPR87, TMEM45A, SELP, CD72, PPP1R16B, CYP2F1, DCAF4L2, SOX15, CXCL6, BIRC3, CYP4F2, STON2, SPMIP5, FBLL1, SFTPC, ATP4B, USH1G, ZBTB32, FUT7, FCRL5, ART1, ICAM3, PAX3, BEST4, H2BW1, FAM3B, CHRNA9, IL1A, SERPINB11, GAL3ST3, MYT1L, SLN, IFNE, CYP2A13, HOXA11, WFDC5, CAMKV, SEPTIN1, GDNF, SPRR2D, TSPEAR, SSTR3, APOBEC3H, GDF15, FAM9C, RBFOX3, CD79B, PLA1A, GPR15LG, CPB1, HLA-DRA, PAX5, NXPH4, GNMT, TRIM17, FCRLA, SLC30A8, NCF1, CTSW, NOS1, C7, TENT5C, SCN1A, CD2, CREG2, CLNK, ABCG8, RBP5, SPOCD1, GIMAP6, SYNPO2, LCNL1, FGFBP2, LKAAEAR1, DPEP2, BTNL9, FGL2, RHOH, XCR1, VCX3A, H3C14, CXCL13, TAS2R50, LYZ, LY6L, CPA4, CD8A, IVL, EZHIP, GRIK3, TRIM58, BIN2, S100A9, SPN, GZMA, SPINK5, KRT75, AIPL1, SIGLEC8, SBSN, ICOS, FLG, TGM5, RAPGEFL1, TTC36, C2CD4A, FAT2, H2AC14, ZP1, CNMD, CD244, OGDHL, ADGRG5, WFDC12, USH1C, LIPF, LCN6, ITIH1, DBX1, AKNA, LAT, MMP16, GCM2, TEX35, CXCL9, RSPO3, PGM5, PARP15, PPP4R3C, RTP5, KCNK9, CNR2, BNC1, FMR1NB, CD3E, CRNN, TASL, CARTPT, APOL3, CIDEC, SPINK8, RERGL, UGT2B4, HLA-DQB1, SLC15A5, CBLN2, LMX1A, MAGEC2, PAEP, CHST1, CD300LG, HAVCR1, FAT3, HLA-DQB2, CHIA, CLIC2, LAX1, LOXL2, HLA-DRB5, IL11, RAPSN, HOXA13, AICDA, VIL1, FREM3, OLIG2, KRT71, BNIPL, S100A8, UMOD, LINGO2, PNMA8C, CD79A, ATP1A2, DCD, EBI3, CSF2RB, GP1BA, ANKUB1, CD37, TGM4, FCER2, SPRR1B, PI3, TLR10, ALX4, IL10RA, SPRR2F, POU2AF2, FEZF1, SPINK6, IL21R, SLAMF6, TPSG1, OR8D1, PTGS2, RIC3, GBP5, VNN2, GZMH, NPHS1, ARHGAP9, LIX1, GBX2, ABCB1, ENDOU, C11orf87, CXCL11, AGBL1, TYRP1, FETUB, KLRC4-KLRK1, TMPRSS4, DAZL, TNFRSF9, TEX15, TMEFF2, TUNAR, KLK7, SACK1C, LEFTY1, ACOD1, SLCO1B3, AKR1C2, PTGFR, CALML3, MDFIC2, KRT79, EYA1, DOCK2, P2RY10, ENPP3, GZMB, PTCRA, CD52, CLEC9A, ADAM28, CYP4F8, LILRB1, FGFR2, SAMD3, CRYBG2, CLEC12B, ALKAL1, EDDM3A, CA3, ABHD12B, IL2, GAP43, CELF2, LRP1B, PLP1, EDN2, FLRT3, PADI3, OLFM3, ACTA1, RDH12, CTSS, GLYAT, PRPH, PRKCB, GLYATL3, PLPPR5, RTP3, KRT17, ARL4D, CADM3, HRNR, RBP1, SALL3, ARHGAP25, F7, TNMD, NKX6-3, CYP4F11, FGF8, CFAP65, CPEB1, PIRT, FCMR, KCNK3, C16orf54, LGALS7B, TNXB, CAPNS2, NOX5, PNLDC1, RIPOR2, TMPRSS11E, KRT78, CEACAM21, GRAP2, DCX, KLK1, SPRR2A, TMPRSS11D, CXCL8, CD1E, ANKRD35, SLC26A4, SLC35F1, KRT5, SFN, IGSF11, IKZF1, BATF2, KRT1, APOBEC3G, SPRR2G, HS3ST5, FBN3, MAGEA1, CTSG, TRAT1, MAGEA8, NEFM, SHOX, HLA-DPB1, ATCAY, HS3ST4, SLC6A3, ZBED2, MYOG, SHANK1, FFAR1, CYSLTR1, ANKRD7, CCK, MUC6, GJB5, NR5A1, NPBWR1, ODAD2, LGALS2, NWD1, IL16, ADAMTS20, KCNJ4, IL36RN, HSH2D, KRTDAP, RNF183, PTPN7, CD28, TMEM59L, PLA2G2D, SLURP2, SPANXB1, MS4A1, SLC18A1, MYOD1, ROS1, ZNF488, GIMAP7, ARHGAP15, SLC12A3, TM4SF19, SYNPR, SYNGR4, DNAAF6, CFTR, P2RX1, PCSK9, BEX1, C11orf21, ATP2B2, SLC25A21, DERL3, C14orf180, SOHLH2, LCN1, RSPO2, VCAM1, BLK, GPRC5C, PPP1R1C, S100A2, ZAP70, CALN1, CD5, IGLL5, PCSK2, IL2RG, PAX7, TLR8, HAPLN2, NCCRP1, CCR6, CYP2C18, LCP2, ANKS4B, CALHM6, C8orf74, CRYBA4, TRAF3IP3, SLFN14, JAK3, SLC17A4, C13orf42, CRTAM, FAM47C, AKR1B10, CYP4F12, ABCD2, IZUMO1R, ADH1B, GBP4, DKK4, GLRA3, BPIFA2, NCR1, MYL11, NETO1, MAGEB2, CLIC6, ZNF831, ZNF683, P2RY12, CLEC10A, SELL, TNNT2, MARCHF4, FOXA3, RBP2, CD96, SOSTDC1, ATP12A, POU2AF1, MSMB, COL19A1, KLRC3, RAB38, ADGRG7, SH2D1B, SP7, FLT3, SCGB1D2, PAQR9, OR10G2, CFAP74, IL12RB1, ANTXRL, IGF2, CCL14, PLA2G12B, PRR33, GTSF1L, HKDC1, CYSLTR2, SLC30A3, SPIB, TBX4, TNFRSF13B, CCDC190, CXCL10, NR1H4, ADGRL3, OTOG, BPIFB4, TEX13C, NCKAP1L, P2RX7, TMIGD2, LRRC10B, IFNG, TESPA1, SLURP1, GPX2, SASH3, HEATR9, ANKRD40CL, TMC8, GPR18, ZAR1, SACK1A, S100A3, KCNMA1, TCP11, CCDC198, GFY, CLEC2D, CACNG7, ADCY8, PDE10A, REEP6, CA9, FGF9, LILRA4, DLX2, SPINK1, ANKRD18B, ZNF560, DTHD1, SOX1, NIBAN3, CHP2, BMP5, R3HDML, LAG3, LRRTM4, GJB2, LHX2, IL12B, TOX, PLEKHG7, PTPRC, NT5C1A, GCK, JAML, VSNL1, CD8B, HVCN1, CTCFL, CCL5, DPPA2, SLC26A5, KRT13, CCR7, ANKRD55, ITGB7, CCL19, SYT4, ABI3BP, BARX1, SAMD13, MPEG1, HMGA2, CSMD3, SHOC1, PTCHD4, HMX3, TUBA3C, KCNMB2, DRAXIN, SPSB4, PTPRN, ECE2, ALDH3A1, COXFA4L2, CCR2, SCGB2A2, CPB2, RAB3C, DPYSL5, CDH12, SH3GL2, EDAR, CHRNA2, SYT16, C20orf141, JSRP1, KCNJ3, ADM, RASL10B, TIFAB, LYPD1, COLGALT2, GNG4, HMCN2, KLHDC7B, NTSR1, CA1, MAPK4, NAT16, CD6, CRYBA2, FABP6, EDDM3B, MCEMP1, SV2B, STAT4, GPR33, APLN, SPRR4, IL21, HSD17B1, PCP4, KRT20, GSC2, GPR65, TMT1B, FAM180B, LAMC3, DENND2A, CLEC17A, BMX, SPINK7, LBX1, IGLON5, NRSN1, TSPAN32, CYP4F3, ADGRF4, ALPP, UNC5D, CAMP, GPRC6A, ASPRV1, UBASH3A, GZMM, CGB7, SHH, BEND4, PYHIN1, PYDC1, SPRR1A, SIGLEC10, DMRT1, EXOC3L4, FCRL3, HSF5, ADAD1, RGPD2, PRMT8, BDNF, CASP14, GJA3, PRSS21, KLHL6, CDH2, SP140, MS4A15, LMOD2, PDYN, CST6, TUBB4A, HEPHL1, CACNA1E, SIM1, STAP1, KLRF2, ACAP1, IDO1, MUCL1, HOXD12, NDST3, ADCY5, TMPRSS11A, FGD2, RBP3, CREB3L3, GFI1, MAP4K1, CR1L, CDH16, SLC26A3, DLX1, PADI1, ITLN2, NYAP1, TPTE2, DPP6, PNOC, CALHM3, H2BW2, RPS4Y1, GFRA1, SPDYC, BCAT1, BSND, CHRNA6, RTL9, FSTL5, IGLL1, IKZF3, CTLA4, TMEM132E, SPMAP2, SPOCK2, BANK1, NTSR2, SV2A, HLA-DPA1, S1PR4, HAND1, MUC7, NLRP4, HOXD13, SMOC1, PHOX2A, BFSP2, RASAL3, CCDC69, CASP5, GPA33, HEMGN, PHOX2B, CELA1, NPTX2, DMKN, IL9R, SRRM4, CWH43, SLC24A5, GPR171, WDFY4, MUC16, PKHD1L1, ZBTB16, HSPB1, SCN7A, PPBP, XCL2, FCRL2, IRS4, CD40LG, BHLHA9, SOAT2, SERPIND1, RASGRP2, ENO2, FAM133A, NLRC3, CCR4, CLEC12A, FLG2, ALLC, POU2AF3, MTNR1B, C6, TTC24, NFE2, CARD11, TMEM156, APOBEC3D, OLIG3, HLA-DRB1, S100A7, CIB4, NME8, HMX1, MT3, GPR78, KLHL33, GABRB2, SIT1, WNT1, NRG4, CORO1A, DLK1, GPR15, ADAMTS3, PLD4, CD27, UPK1B, HES7, KCNA3, PLIN4, HOXD11, TCF15, INPP5D, TDRD9, TH, KRT6C, HTR3A, VPREB3, SERPINA12, FCN1, P2RY13, AQP7, COL5A3, SHISAL2A, LCN10, DNASE1L3, MZB1, PLA2G4E, TNFRSF13C, FOXQ1, SIGLEC15, C11orf16, CACNA1S, ART4, VXN, VSIG8, CIITA, MUC4, AVPR2, TNFSF13B, NTMT2, CRCT1, RAB37, IFNA1, CD19, DIRAS3, XAGE3, KRT6A, SLC25A31, KLRB1, EVI2B, ASIC5, LRTM2, ROBO2, ASPG, TAGAP, PLEK, GCSAM, KCNQ2, ADH7, LHX5, FDCSP, KLK13, S100A12, PDCD1, VWC2, SDR9C7, C4B, TCL1A, SERPINB3, ZC3H12D, BPIFC, CRLF1, PALM3, DPPA4, CA7, LAMA1, ORM1, KRT3, DMBX1, GIMAP5, C6orf15, JCHAIN, KRT34, FCAMR, FOXE3, GIMAP8, GJB6, CD3D, CD22, HCLS1, TNNI2, CD53, KEL, KLRC1, SLC1A6, GP5, LPO, CILP, DRD1, HNF4A, MYBPC2, CD69, RBM20, AWAT1, PIK3C2G, TAGLN3, TMPRSS11F, ZNF80, SOST, SLA2, CPNE9, ATP2B3, SCX, TXK, TIMD4, ACSM2B, CD1C, COL26A1, MUC2, HLA-DMB, GPR25, BRINP2, AGT, SCGB1A1, CDH10, GCNT3, PAX1, IL12RB2, GABRA4, MYH7, GIMAP4, NCR3, CHRM2, CD274, NEFL, SCML4, CST7, PAH, MALRD1, MMRN1, SLC5A12, LTB, SERPINB13, ELAVL3, SPIC, FASLG, ASB18, NUGGC, KRT16, IDO2, ITGAL, CCR5, ULBP2, SRARP, CHAT, OPRM1, FBN2, NGB, CHRNA3, RAX, DRGX, TEX13B, PGLYRP3, CA10, ADA2, ADRA2A, CD38, EYA4, AHSG, PNPLA5, SH2D1A, TRARG1, AKR1D1, XIRP1, BMP3, CLDN10, P2RX6, ACTN2, KPRP, MUC19, IL36G, SPRR2E, GPR174, HLA-DQA1, CXCR6, SLC2A1, SEZ6, SLC32A1, SOWAHA, C4A, FYB1, MEI1, FAM9A, FADS6, PRG2, PRF1, CDH22, SPRR3, CDH18, NKG7, CERS3, LMNTD1, PATL2, PCDH19, CT45A10, CARD18, ABCC11, CBY2, ACKR1, CRISP3, KCNJ18, CD3G, SNX20, IL17F, PIM2, MGAM2, UBD, CD247, NEFH, OPCML, FCER1A, RGL4, ANGPTL4, POU6F2, EDN3, TGFBI, PLIN1, RGS18, ST8SIA2, WDR72, SIGLEC6, PPFIA4, HSPB8, SYT10, SRL, PDZD4, PHLDA2, ITGAD, LY6D, IL18RAP, OR2C3, FAM3D, LTA, ARSF, AREG, TMEM92, SLFN12L, DEFB1, KCNJ10, IL2RB, DIO1, PLAC8, C5orf46, DIPK1C, CCL21, NAA11, FCRL4, JPH3, NEUROG3, CR2, LIN28B, FOXB1, UCN2, BPIFB1, GPR31, CD226, P2RY8, FGF5, AMTN, MMP10, PTF1A, FOXL2, LCE3D, FGA, KLK6, KRT74, SPHKAP, MYBPHL, IL17REL, PLA2G3, LCK, SPINK9, IGF2BP1, ZBP1, IAPP, PDCL2, GZMK, ITK, TNNT1, PIK3CG, IL36B, NPSR1, CPLX2, SAMD5, FZD10, OR2I1, VCX, SNTG1, PCDHB11, KRT33B, HLA-DOA, MC5R, BCHE, PAGE4, CD7, ELOA2, SYT5, TNFRSF17, ZDHHC22, MAB21L3, SMIM28, KRT77, ZNF114, PAGE1, REM1, XDH, DMBT1, KLRK1, SIRPG, GIMAP1, CLVS2, GNLY, SLCO6A1, RGS7BP, LALBA, PRSS35, BTLA, SLAMF1, SOX3, CLEC4C, OR52N4, REDIC1, CYP2W1, TAT, CACNA1B, CXorf49B, CALCA, CYP2B6, CACNG3, SERPINB4, CXCR3, SMIM32, MAFA, PCDHA10, RDH8, FCRL1, DDX3Y, GSG1, CXCR5, SLAMF7, C2CD4C, MAGEA11, ADAMDEC1, SMR3B, GAS2L2, MAGEA10, IRF8, TREML2, MFNG, INHBE, SRRM3, GP2, KCNIP3, LY9, GABRR1, FOXN4, TAS2R30, APOA5, FCRL6, BTK, SNCB, KRT31, TRIM71, S1PR5, CHRNB4, ACSBG1, TAS2R43, C1orf105, APCDD1L, AKR1B15, TBX21, COL7A1, CD48, HTR2C
